Paper: PMC10312339
Gene lists read by software from the paper's tables and supplementary files (Rummagene). Names were converted to human gene symbols, whatever the organism studied; row order is not kept.

Column: ccid-16-1623.nxml--Gene
Caption: specific mRNAs’ relative expression amounts. Primers involved in the RT-qPCR experiments are given in **Table 1**  Primers Used in the Real-Time qPCR AssayMAPK10PSTPIP1NFKBIACASP8CARD18XIAPCCL8β-actin
Genes (7): CARD18, CASP8, CCL8, MAPK10, NFKBIA, PSTPIP1, XIAP
